Paper: PMC12422173
Source: Rummagene, which extracts columns of genes from supplementary tables. Genes are given as human symbols even where the study used another organism, and not in the table's order.

Column: TAN-106-e70390-s001.xlsx-Table_S4-Unnamed_0; TAN-106-e70390-s001.xlsx-Table_S5-Unnamed_0
Genes (19): CD274, CD40, CD80, CD86, CIITA, HFE, HLA-A, HLA-B, HLA-C, HLA-DPB1, HLA-DQB1, HLA-DRB1, HLA-E, HLA-F, HLA-G, MICA, MICB, NLRC5, TNF
